Paper: PMC11431215
Gene lists read by software from the paper's tables and supplementary files (Rummagene). Names were converted to human gene symbols, whatever the organism studied; row order is not kept.

Column: entropy-26-00778.nxml-Table_3-F; entropy-26-00778.nxml-Table_4-F
Genes (10): ATP5PF, F10, F11, F12, F2, F3, F5, F7, F8, F9
